Paper: PMC11253402
Gene lists read by software from the paper's tables and supplementary files (Rummagene). Names were converted to human gene symbols, whatever the organism studied; row order is not kept.

Column: 12931_2024_2907_MOESM1_ESM.docx-0-Gene
Genes (16): ATF6, DDIT3, EIF2AK3, ERN1, FLT1, FLT4, GAPDH, JUN, KDR, OXR1, PINK1, PSMA1, PSMB6, PSMD11, PTGS2, SOD3
